Paper: PMC13579746
Gene lists read by software from the paper's tables and supplementary files (Rummagene). Names were converted to human gene symbols, whatever the organism studied; row order is not kept.

Column: 13287_2026_5101_MOESM2_ESM.xlsx-Feuil1-Adipogenic
Genes (5): CEBPA, CEBPB, LEPR, PPARG, RHOA

Column: 13287_2026_5101_MOESM2_ESM.xlsx-Feuil1-Chondrogenic
Genes (16): ACAN, BMP2, BMP4, BMP6, COL2A1, CSPG4, HAT1, ITGAX, KAT2B, KDR, MMP13, MSX2, PRRX1, SOX9, TGFB1, TGFB3

Column: 13287_2026_5101_MOESM2_ESM.xlsx-Feuil1-Osteogenic
Genes (22): ALPL, BGLAP, BMP2, BMP4, BMP6, BMP7, COL1A1, FGF10, FGF9, HDAC1, IBSP, KDR, MSX2, PRRX1, PTK2, RUNX2, SMURF1, SMURF2, SP7, TBX5, TGFB1, TGFB3

Column: 13287_2026_5101_MOESM2_ESM.xlsx-Feuil1-GOBP_MESENCHYMAL_STEM_CELL_PROLIFERATION
Genes (9): CCNE1, CITED1, FERMT2, LTBP3, NDUFS6, SIX2, TGFB1, TGFBR1, VEGFC

Column: 13287_2026_5101_MOESM2_ESM.xlsx-Feuil1-GOBP_POSITIVE_REGULATION_OF_CELLULAR_SENESCENCE
Genes (12): ABI3, ARG2, B2M, CGAS, EEF1E1, HLA-G, KIR2DL4, MORC3, PAWR, SIRT1, TP53, YPEL3

Column: 13287_2026_5101_MOESM2_ESM.xlsx-Feuil1-HALLMARK_APOPTOSIS
Genes (161): ADD1, AIFM3, ANKH, ANXA1, APP, ATF3, AVPR1A, BAX, BCAP31, BCL10, BCL2L1, BCL2L10, BCL2L11, BCL2L2, BGN, BID, BIK, BIRC3, BMF, BMP2, BNIP3L, BRCA1, BTG2, BTG3, CASP1, CASP2, CASP3, CASP4, CASP6, CASP7, CASP8, CASP9, CAV1, CCNA1, CCND1, CCND2, CD14, CD2, CD38, CD44, CD69, CDC25B, CDK2, CDKN1A, CDKN1B, CFLAR, CLU, CREBBP, CTH, CTNNB1, CYLD, DAP, DAP3, DCN, DDIT3, DFFA, DIABLO, DNAJA1, DNAJC3, DNM1L, DPYD, EBP, EGR3, EMP1, ENO2, ERBB2, ERBB3, EREG, ETF1, F2, F2R, FAS, FASLG, FDXR, FEZ1, GADD45A, GADD45B, GCH1, GNA15, GPX1, GPX3, GPX4, GSN, GSR, GSTM1, GUCY2D, H1-0, HGF, HMGB2, HMOX1, HSPB1, IER3, IFITM3, IFNB1, IFNGR1, IGF2R, IGFBP6, IL18, IL1A, IL1B, IL6, IRF1, ISG20, JUN, KRT18, LEF1, LGALS3, LMNA, LUM, MADD, MCL1, MGMT, MMP2, NEDD9, NEFH, PAK1, PDCD4, PDGFRB, PEA15, PLAT, PLCB2, PLPPR4, PMAIP1, PPP2R5B, PPP3R1, PPT1, PRF1, PSEN1, PSEN2, PTK2, RARA, RELA, RETSAT, RHOB, RHOT2, RNASEL, ROCK1, SAT1, SATB1, SC5D, SLC20A1, SMAD7, SOD1, SOD2, SPTAN1, SQSTM1, TAP1, TGFB2, TGFBR3, TIMP1, TIMP2, TIMP3, TNF, TNFRSF12A, TNFSF10, TOP2A, TSPO, TXNIP, VDAC2, WEE1, XIAP

Column: 13287_2026_5101_MOESM2_ESM.xlsx-Feuil1-GOBP_REGULATION_OF_EXTRACELLULAR_MATRIX_ORGANIZATION_GO_1903053
Genes (63): ABL1, ADTRP, AEBP1, AGT, ANGPTL7, ANTXR1, AXIN2, BMP2, CARMIL2, CFLAR, CHADL, CLASP1, CLASP2, COL6A1, COLGALT1, CPB2, CST3, DAG1, DDR1, DDR2, DPP4, EFEMP2, EMILIN1, FAP, FGFR4, FSCN1, HAS2, IER3IP1, IL6, ITGB3, LAMA1, LAMA2, LAMB1, LAMB2, LAMC1, LRP1, MAD2L2, MELTF, NID1, NOTCH1, PDPN, PHLDB1, PHLDB2, PPARG, PRDM5, RB1, RECK, RGCC, RIC1, RUNX1, SLC2A10, SMAD3, SMAD4, SOX9, TCF15, TGFB1, TGFBR1, TGFBR3, TIE1, TNFRSF1A, TNFRSF1B, TNXB, ZNF469

Column: 13287_2026_5101_MOESM2_ESM.xlsx-Feuil1-regenerative
Genes (37): ACTB, ACTG1, AKAP9, ARHGAP28, ASPN, C1QTNF2, COL1A1, COL3A1, COL5A1, COL5A2, CRABP1, EGR1, FABP5, FBN2, GPC3, INHBA, ITM2C, LGALS1, MAGED2, MAP1B, MARCKS, MYH10, MZT2B, NKTR, NREP, PDLIM2, POSTN, RPL27A, RPS2, RPS20, RUNX1T1, SERPINH1, SFRP4, TCF4, TPM1, TPM2, ZFHX4

Column: 13287_2026_5101_MOESM2_ESM.xlsx-Feuil1-fibrotic
Genes (37): AKR1C1, B2M, CCL19, CD44, CEMIP, CFD, CTSL, CXCL1, FTH1, G0S2, HLA-A, HLA-B, HLA-C, IFITM1, IFITM3, IL32, IL6, MMP1, MT-ATP6, MT-ATP8, MT-CO1, MT-CO2, MT-CO3, MT-CYB, MT-ND4L, MT1E, MT1M, MT1X, MT2A, NAMPT, PTGDS, PTGES, S100A6, SERPINE2, SOD2, STC1, TNFAIP6

Column: 13287_2026_5101_MOESM2_ESM.xlsx-Feuil1-GOBP_POSITIVE_REGULATION_OF_RESPONSE_TO_WOUNDING
Genes (74): ACTG1, ADRA2A, ANO6, ANXA1, APOH, ARFGEF1, ATP7A, BRAF, CCN4, CD36, CLDN1, CLDN3, CLDN4, CLEC7A, CNTF, CPB2, CXCR4, DDR2, DMTN, DUOX1, DUOX2, EMILIN1, EMILIN2, ENPP4, F12, F2, F2R, F3, F7, FERMT1, FERMT2, FKBP1B, FLNA, FOXC2, GRN, HBEGF, HPSE, HRAS, HRG, HTN1, HTN3, IGF1R, INSL3, ITGB1, KANK1, MDK, MTOR, MYLK, NFE2L2, OCLN, PLAT, PLAU, PLG, PRDX2, PRKCE, PTK2, PTN, PUM2, REG3A, REG3G, RREB1, SCARF1, SERPINE1, SERPINF2, SMOC2, ST3GAL4, STK24, TBXA2R, THBD, THBS1, TMEM97, USF1, VTN, XBP1

Column: 13287_2026_5101_MOESM2_ESM.xlsx-Feuil1-WP_IL10_ANTIINFLAMMATORY_SIGNALING__WP4495
Genes (12): BLVRA, BLVRB, HMOX1, IL10, IL10RA, IL10RB, IL1A, IL6, JAK1, STAT1, STAT2, STAT3

Column: 13287_2026_5101_MOESM2_ESM.xlsx-Feuil1-WP_CYTOKINES_AND_INFLAMMATORY_RESPONSE_WP530
Genes (26): CD4, CSF1, CSF2, CSF3, CXCL1, CXCL2, HLA-DRA, HLA-DRB1, IFNB1, IFNG, IL10, IL11, IL12B, IL13, IL15, IL1A, IL1B, IL2, IL3, IL4, IL5, IL6, IL7, PDGFA, TGFB1, TNF

Column: 13287_2026_5101_MOESM2_ESM.xlsx-Feuil1-Adipose_Muse_cell
Genes (33): AEBP1, BGN, CD248, COL1A2, COL3A1, COL5A1, COL6A1, COL6A2, COL6A3, CRYAB, CYGB, DCN, DKK3, DPT, ELN, GAS6, HSPB2, HTRA1, IGFBP7, ISLR, LDB2, LTBP2, LUM, MFAP4, MMP14, MMP2, MRC2, POSTN, SPARC, TAGLN, TEK, THBS2, TIMP3

Column: 13287_2026_5101_MOESM2_ESM.xlsx-Feuil1-GOBP_MYOFIBROBLAST_DIFFERENTIATION_GO_0036446
Genes (10): FOSL2, PARP1, PDCD4, RB1, RXFP1, TGFB1, TGFBR1, TP53INP1, TSKU, ZEB2
